Paper: PMC12092741 (part 1 of 8)
Gene lists read by software from the paper's tables and supplementary files (Rummagene). Names were converted to human gene symbols, whatever the organism studied; row order is not kept.

Column: 41467_2025_Article_59333.nxml-Table_2-Position
Genes (25): ADGRG1, BCL9L, BEND7, BMF, CHCT1, GBP5, HDAC4, HMGA2, HOXB3, IFT54, KCNIP3, KIF13B, MTA1, NR2F6, PAG1, PDLIM4, PLXND1, PRR3, RUNX2, SNED1, SP140, STAB1, SYNJ2, TNNT3, TRIM39

Column: 41467_2025_Article_59333.nxml-Table_3-Nearby_Gene
Genes (9): ABO, COMT, FADS2, GALNT2, PGAP3, RRBP1, SEPTIN9, TNFSF12, TNS2

Column: 41467_2025_59333_MOESM3_ESM.xlsx-Supplementary_Data_1-Unnamed_34
Genes (1561): AANAT, ABCA4, ABCA9, ABCB8, ABCF3, ABHD15, ABHD16A, ABHD4, ABR, ABTB2, ACACB, ACAP1, ACAP3, ACBD3, ACER3, ACOT7, ACOX2, ACSF3, ACTN3, ADAM11, ADAM19, ADGRA2, ADGRB2, ADGRD1, ADHFE1, ADIPOQ, ADM5, ADORA2B, AGAP2, AGO4, AGRN, AHDC1, AHNAK, AHRR, AIM2, AIRE, AJUBA, AK1, AKAP12, AKNA, AKNAD1, ALDH1L1, ALPP, ALX3, ALX4, AMN, AMOTL1, AMOTL2, AMZ1, ANAPC16, ANGPT4, ANK1, ANKDD1A, ANKRD11, ANKRD23, ANKRD29, ANKRD39, ANKRD44, ANKRD52, ANKRD6, ANLN, ANO10, ANO8, ANP32B, ANTXR2, AOPEP, AP2A2, APCDD1, APOE, AQP5, ARG2, ARHGAP10, ARHGAP12, ARHGAP18, ARHGAP21, ARHGAP22, ARHGAP32, ARHGAP35, ARHGAP45, ARHGDIA, ARHGEF12, ARHGEF16, ARHGEF17, ARHGEF18, ARHGEF19, ARHGEF28, ARID3A, ARID5A, ARL4C, ARMC9, ARSG, ARSI, ARVCF, ASAP1, ASB2, ASGR1, ASPSCR1, ATG16L2, ATG2B, ATOH8, ATOSB, ATOX1, ATP10A, ATP10D, ATP13A4, ATP1A3, ATP5MG, ATP6V0D1, ATP6V0E1, ATP8B1, AVP, AVPR1B, B3GLCT, B3GNT9, B4GALT1, B4GALT7, BAHCC1, BAHD1, BAIAP2L2, BBS2, BCAT1, BCL3, BCL6, BCL7C, BCL9, BCL9L, BCO1, BDH2, BEST2, BEST4, BGLAP, BHLHE41, BICRA, BIK, BLVRA, BMI1, BMP2, BMPR1A, BOP1, BPIFB1, BTBD17, BTBD18, BTBD19, BTBD2, BTBD8, BTG2, BZW1, C12orf43, C14orf132, C15orf61, C19orf33, C1QL1, C1QTNF2, C1QTNF7, C1orf21, C1orf216, C20orf141, C2CD4A, C3orf18, C3orf52, C8orf58, CA3, CABLES1, CABP1, CABP4, CACHD1, CACNA2D1, CACNA2D4, CACNB3, CACUL1, CALHM3, CALM1, CAMKMT, CAMKV, CAMTA1, CAPG, CAPN14, CAPN8, CAPZA2, CAPZB, CARD11, CARMIL2, CARS2, CASC3, CAV1, CAVIN1, CAVIN2, CBARP, CBFA2T3, CBR3, CBR4, CBX7, CCDC102A, CCDC126, CCDC13, CCDC136, CCDC170, CCDC175, CCDC40, CCDC6, CCDC63, CCDC85A, CCDC85B, CCDC88C, CCDC92, CCDC93, CCDC97, CCDC9B, CCL2, CCN1, CCN2, CCNF, CCNO, CCSER1, CD226, CD248, CD300E, CD48, CD5, CD6, CD7, CD72, CDC42BPB, CDC42BPG, CDC42EP3, CDC42EP4, CDH2, CDH23, CDIP1, CDKAL1, CDR2L, CEL, CELF1, CELSR2, CENATAC, CEP112, CEP128, CERS4, CFAP251, CFAP45, CFAP73, CFAP77, CFAP92, CFD, CFDP1, CHADL, CHAF1B, CHCT1, CHD5, CHD6, CHMP4C, CHN2, CHRD, CHRM1, CHRM4, CHRNA5, CHST1, CHST12, CHSY3, CIBAR1, CILP, CIMIP6, CLDN15, CLEC3B, CMIP, CMTM8, CMYA5, CNBD2, CNGB1, CNKSR3, CNN3, CNNM1, CNOT12, CNPY1, CNR2, COBL, COL1A1, COL23A1, COL24A1, COL26A1, COL5A1, COL9A2, COMTD1, CORIN, CORO1C, CORO6, COX14, CPA3, CPEB1, CPEB3, CPEB4, CPLANE1, CPLX3, CPNE2, CPNE3, CPQ, CREB3L1, CREG1, CRHBP, CRIM1, CROCC, CRYBA1, CRYBA4, CRYBB1, CRYL1, CSAD, CSF2, CSRNP1, CTDSP2, CTHRC1, CTNNA1, CTSZ, CUEDC1, CUL1, CUL5, CXCL3, CXXC5, CYB561, CYGB, CYP1B1, CYP26B1, CYP27C1, CYSTM1, DAB2, DAB2IP, DAP, DBNDD1, DBP, DCAF5, DCHS1, DCUN1D1, DDIT4, DDR1, DENND5A, DENND5B, DEPTOR, DES, DGKD, DGKE, DHCR24, DHH, DHRS11, DHRS13, DHRS3, DHX32, DHX8, DIP2B, DKK4, DLC1, DLEU7, DLK1, DLX5, DNAAF5, DNAH1, DNAH10, DNAI2, DNAJB6, DNAJC5, DNAJC5B, DNAJC5G, DNER, DNHD1, DNPEP, DOCK10, DOCK3, DPEP2, DPF2, DPY19L1, DSCAML1, DSG2, DUSP16, DUSP2, DUSP5, DUSP7, DVL3, DYNC1LI1, EBF2, EBF3, EBF4, ECE1, ECEL1, ECHDC2, EEFSEC, EEIG2, EEPD1, EFCAB11, EFCAB8, EFEMP2, EFHC2, EFNB1, EFR3A, EGF, EGLN1, EGR1, EGR2, EHD4, EIF3D, EIF4B, ELFN1, ELK3, ELL2, ELL3, ELMO1, ELOVL2, EML5, EMP1, EMP2, ENO1, ENOX1, EPHA2, EPOR, EPPK1, EPS8L2, ERF, ERGIC1, ERICH3, ERMP1, ERN1, ERO1B, ERRFI1, ESAM, ESPN, ESRP2, ETNK2, ETS1, ETS2, ETV2, ETV6, EVC, EXOC3L4, EXT1, EZH1, F11R, F12, FAAP20, FAIM2, FAM110B, FAM114A1, FAM131C, FAM163A, FAM168A, FAM169A, FAM171A2, FAM171B, FAM187B, FAM219A, FAM53B, FAM91A1, FAR2, FARP2, FARS2, FAT3, FAXDC2, FBN1, FBRSL1, FBXL18, FBXL7, FBXO17, FBXO27, FBXO36, FCER1A, FCHSD1, FER1L5, FERMT1, FEV, FEZ1, FGD4, FGF11, FGF12, FGF18, FGF2, FGF9, FGR, FHL3, FIG4, FITM2, FLI1, FLOT1, FLRT2, FLT3, FLVCR2, FMNL1, FMNL2, FNBP1, FNDC5, FNIP2, FOS, FOSL1, FOXD4, FOXI2, FOXJ1, FOXJ3, FOXK1, FOXL2NB, FOXO1, FOXP1, FREM1, FRRS1, FSIP1, FSTL1, FTH1, FTO, FZD5, G2E3, GAK, GALNT13, GALNT2, GALNT6, GAREM2, GAS7, GATAD2B, GBGT1, GCLC, GCLM, GDF10, GDF11, GDF15, GDPD5, GFOD1, GFRA3, GGA2, GJA3, GJD3, GLI3, GLI4, GLIS1, GLIS3, GLS, GMDS, GMPR, GNA11, GNA12, GNAI1, GNG12, GNG2, GNG7, GNL1, GNPNAT1, GNPTAB, GP5, GP9, GPIHBP1, GPR20, GPR37, GPR65, GPR68, GPRC5A, GPRC5C, GPSM1, GPSM3, GRAMD4, GRB10, GRB14, GRHL2, GRID2, GRID2IP, GRIK3, GRIK5, GRIN2C, GRIN2D, GRK5, GRM4, GSS, GSTA4, GTF2H4, GTPBP1, GUCY2D, HAAO, HACL2, HAL, HAPSTR1, HCFC2, HCN3, HECW2, HEG1, HELB, HELZ2, HEXIM1, HEYL, HIP1, HIVEP2, HLA-DMB, HLA-E, HLCS, HLF, HMG20B, HNRNPUL1, HOMER3, HOXA10, HOXA4, HOXA6, HOXA7, HOXA9, HOXB2, HOXB3, HOXB7, HOXC8, HOXD9, HRC, HRCT1, HS6ST1, HSD11B2, HSD17B8, HSPG2, HTRA3, HTT, ICAM5, IFFO2, IFT172, IGDCC3, IGDCC4, IGF1R, IGFBP4, IGSF9B, IKZF1, IL12A, IL1B, IL27RA, IL3, IL40, ILDR2, ILKAP, INHBE, INPP5A, INTS1, INTS15, IPO11, IPO13, IQGAP2, IQSEC1, IRF2BPL, IRS1, IRS2, ISCA1, ITGA11, ITGAX, ITGB7, ITM2B, ITPKA, ITPKB, ITPKC, ITPR2, JAK1, JAK3, JAZF1, JCAD, JMJD1C, JMY, JOSD2, KANK2, KAT6B, KAZALD1, KBTBD11, KBTBD12, KCMF1, KCNAB3, KCNH3, KCNJ4, KCNJ5, KCNK4, KCNN1, KCNN4, KCNQ1, KCNS1, KCTD12, KCTD13, KCTD17, KCTD2, KDM1B, KDM4B, KDM6A, KIAA0513, KIAA0586, KIAA0930, KIF19, KIF3C, KIF5A, KIF7, KIFC1, KLF13, KLF2, KLF7, KLHDC7B, KLHDC8B, KLHL18, KLHL2, KLHL21, KLHL25, KLHL26, KLHL30, KLHL42, KMT5A, KNDC1, KRT1, KRT19, KRT2, KRT7, KRTAP5-11, L3MBTL4, LAG3, LAMB2, LAPTM4B, LARGE2, LCK, LCN6, LCP2, LCTL, LDLRAD2, LDLRAP1, LEFTY1, LENG8, LETM1, LFNG, LGALS7B, LGI1, LGI3, LGR4, LHFPL3, LHFPL6, LIAT1, LIMS1, LIPE, LMAN2, LMO4, LMTK1, LMX1B, LOC728743, LOXL1, LOXL3, LPAR3, LPCAT1, LPGAT1, LPIN1, LPIN3, LPP, LRATD2, LRIG1, LRMDA, LRP4, LRP5, LRP6, LRRC1, LRRC56, LRRC8B, LRRC8E, LRRFIP1, LRRN1, LRRN4, LTBP1, LTBP2, LY6G5C, LYPD6, LYPD6B, LYSMD4, LZTS2, MACF1, MACROD1, MACROH2A1, MAFA, MAML3, MAN1C1, MAN2A2, MAP1A, MAP1S, MAP2, MAP3K14, MAP3K5, MAP3K6, MAP4K2, MAP6D1, MAPK13, MAPK8IP1, MAPRE2, MARCKSL1, MAST1, MAST3, MATCAP1, MBOAT2, MCCC1, MCCD1, MCF2L, MCM3, MCPH1, MCTP1, MDFI, MECOM, MED12L, MED13L, MEDAG, MEGF11, MEIOC, MEIS1, MERTK, METAP1D, METRNL, METTL24, METTL8, MFAP4, MIDEAS, MIEF1, MIGA2, MKLN1, MLLT3, MLLT6, MLNR, MLXIP, MMACHC, MMP11, MMP14, MMP15, MMP28, MMRN2, MMS19, MN1, MOB3A, MOSMO, MPI, MPL, MPPE1, MPV17L2, MRPL23, MSMP, MSS51, MT2A, MTA1, MTA3, MTARC2, MTCH1, MTCL2, MTCL3, MTFMT, MTHFD1L, MTSS1, MTSS2, MYADM, MYCN, MYCT1, MYG1, MYH10, MYH6, MYL3, MYLK4, MYO16, MYO1C, MYO5C, MYPOP, NAB1, NAB2, NACAD, NADK, NADSYN1, NAPA, NAPB, NAV1, NAV2, NBAS, NBEA, NBEAL2, NCK1, NCKAP1L, NDFIP1, NDUFA11, NDUFC2, NEK5, NEK7, NEURL1, NEURL1B, NEURL3, NFATC2, NFE2L3, NFIL3, NFIX, NFKBIA, NFKBID, NGFR, NHERF1, NHLRC4, NHSL3, NIBAN3, NID1, NINJ1, NINJ2, NIPAL4, NIPSNAP1, NKD1, NLGN2, NLK, NMT2, NMUR1, NOD1, NOS3, NOTCH4, NOTUM, NPBWR2, NPPC, NR2F1, NR2F6, NRARP, NRL, NRM, NRSN2, NT5C, NTF3, NTN3, NTNG2, NUAK1, NUDT18, NUDT8, NUMA1, NXPH4, NYAP1, NYNRIN, OAF, OAT, OCLN, ODAD1, OGFR, OLFML2A, OLFML3, OMA1, OR13A1, OR6B2, OR6S1, OSBPL10, OTOF, OTOP3, OXA1L, OXT, P2RX7, P3H3, P4HA3, PACS1, PACSIN1, PALS1, PAQR7, PARD3, PARP10, PARP12, PARP16, PAX1, PBX1, PCCB, PCDH12, PCGF3, PCNX3, PCSK2, PCSK5, PDCD1, PDE1B, PDE1C, PDE3A, PDE6D, PDGFRA, PDGFRB, PDGFRL, PDIA2, PDLIM1, PDS5B, PDXK, PDZD2, PEA15, PEAK1, PEAR1, PEBP4, PELI2, PEX14, PFKFB4, PGAP3, PGAP4, PGF, PGLYRP2, PGS1, PHACTR1, PHAF1, PHC1, PHETA1, PHF13, PHF8, PHIP, PHLDA2, PHLDB3, PHLPP1, PHOX2B, PI4KB, PIAS3, PIEZO1, PIGS, PIK3C2B, PIK3CA, PIK3CD, PIK3R2, PINK1, PIP4K2A, PIP5K1B, PIP5K1C, PIP5KL1, PITPNA, PITX1, PITX3, PKD2L1, PKN1, PLA2G3, PLA2G4D, PLAAT4, PLBD1, PLCH2, PLCL2, PLEKHA6, PLEKHA7, PLEKHG1, PLEKHG2, PLEKHH1, PLK1, PLK3, PLLP, PLPPR3, PLVAP, PLXNA1, PLXNA2, PLXND1, PNMA8B, PNMT, PNPLA2, POLE, POLQ, POLR2C, POMT2, POU2F1, POU2F2, POU2F3, POU3F1, POU3F3, PPARGC1B, PPIC, PPL, PPM1F, PPM1H, PPP1R10, PPP1R13B, PPP1R14A, PPP1R14B, PPP1R16B, PPP1R9B, PPP2R5A, PPP3R1, PPP6R2, PRAF2, PRCD, PRDM11, PRICKLE2, PRKCE, PRKCQ, PRKCZ, PRKRIP1, PRMT2IP, PRPF39, PRPH, PRR35, PRRC2B, PRRT1, PRRT3, PRSS23, PRTFDC1, PSD, PSD3, PSKH2, PSMB10, PSTPIP2, PTDSS1, PTDSS2, PTGDR, PTGDR2, PTGDS, PTGFRN, PTGIR, PTH1R, PTMS, PURA, PXDC1, PXK, PYROXD2, QRICH2, QSOX2, QTGAL, RAB11FIP4, RAB12, RAB15, RAB17, RAB20, RAB27B, RAB33A, RAB3B, RAB3C, RAB40C, RAB6B, RAB8B, RABEP2, RABGAP1, RAD51B, RAI1, RALA, RALGDS, RALGPS2, RARG, RASA3, RASAL2, RASD2, RASSF2, RASSF9, RBP7, RCAN2, RCBTB1, RCC2, RCSD1, RDX, REM1, RENBP, RETREG1, RFLNA, RFTN1, RFX1, RFX8, RGS10, RGS14, RGS17, RHBDL1, RHOBTB3, RHOU, RILP, RILPL2, RIN1, RIN2, RIN3, RIPOR1, RMND5B, RNF11, RNF112, RNF144A, RNF144B, RNF145, RNF175, RNF208, RNF220, ROBO4, ROR2, RORA, RORC, RP1L1, RPH3AL, RPL3L, RPS19BP1, RPS6KA1, RPS6KA2, RPS6KL1, RRAGD, RSAD2, RSBN1L, RSPH1, RSPH9, RTN4RL1, RTN4RL2, RUBCNL, RXFP4, RXRA, RXRB, S100A10, S1PR1, SAC3D1, SAFB, SALL2, SALL4, SAMD11, SAMD14, SAMHD1, SAP30BP, SBK1, SCAP, SCFD2, SCN2B, SCOC, SCRT2, SCUBE1, SCUBE3, SDCBP2, SDK2, SEC31B, SEL1L3, SEMA3F, SEMA4C, SEMA6B, SERGEF, SERP2, SERPINB9, SERPINE3, SERTAD2, SFN, SFT2D2, SFXN4, SFXN5, SGF29, SGIP1, SGMS2, SGSH, SH2B2, SH2D7, SH3BP4, SH3GLB2, SH3PXD2B, SH3RF3, SH3TC1, SH3TC2, SHB, SHBG, SHD, SHFL, SHISA5, SIGLEC15, SIK3, SIPA1L1, SIX5, SKI, SKIDA1, SLC12A7, SLC12A8, SLC12A9, SLC13A4, SLC15A4, SLC16A5, SLC16A7, SLC19A1, SLC19A3, SLC22A11, SLC22A5, SLC25A15, SLC25A22, SLC25A23, SLC25A28, SLC25A30, SLC25A43, SLC27A1, SLC27A3, SLC35D1, SLC35E3, SLC35F3, SLC37A1, SLC38A12, SLC38A2, SLC38A6, SLC38A9, SLC41A1, SLC41A2, SLC43A1, SLC43A2, SLC44A4, SLC45A3, SLC4A1, SLC51B, SLC67A2, SLC6A11, SLC6A2, SLC6A9, SLC9A1, SLC9A7, SLC9B2, SLC9C1, SLCO4A1, SLFN12, SLIT1, SLIT3, SLMAP, SMAD7, SMARCA5, SMCO2, SMCO4, SMIM3, SMO, SMURF2, SMYD2, SNAI3, SNCG, SND1, SNED1, SNRNP200, SNX8, SNX9, SOCS1, SOCS2, SOCS3, SOCS6, SORBS3, SORL1, SORT1, SOX15, SOX17, SOX18, SOX7, SP6, SP7, SPATA20, SPATA24, SPEF2, SPEG, SPHK2, SPMIP4, SPNS2, SPON1, SPPL2A, SPTB, SPTBN5, SPTLC2, SRPK2, SRRM3, ST3GAL5, STAB1, STARD10, STARD5, STC2, STK24, STK25, STK3, STK40, STMN3, STMN4, STOML1, STX1B, STXBP4, STXBP6, SUSD1, SUSD6, SVIL, SYDE2, SYNGAP1, SYNJ2, SYT7, TACC1, TAF10, TAL1, TAMALIN, TBATA, TBC1D1, TBC1D16, TBC1D24, TBCD, TBK1, TBKBP1, TBL1XR1, TBX10, TBX15, TBX21, TBX6, TCAP, TCEA2, TCEA3, TCF15, TCFL5, TCIRG1, TCN2, TDRP, TECPR2, TEDC1, TEK, TELO2, TESK2, TFAP2B, TFAP2E, TGM7, THAP2, THY1, TIE1, TINAGL1, TLE2, TM7SF2, TMC8, TMCC2, TMEM120B, TMEM131, TMEM145, TMEM163, TMEM17, TMEM190, TMEM200B, TMEM220, TMEM256, TMEM273, TMEM39B, TMEM45B, TMEM52, TMEM62, TMEM63A, TMEM63B, TMIE, TMOD3, TMT1A, TMTC1, TMX1, TNFAIP8, TNFRSF12A, TNFRSF8, TNFSF4, TNK1, TNRC18, TNS1, TNS3, TOLLIP, TOMM20L, TOP1, TOR4A, TPM4, TPST1, TRADD, TRAK1, TRAK2, TRAM2, TRAP1, TRERF1, TRHR, TRIL, TRIM11, TRIM15, TRIM2, TRIM26, TRIM31, TRIM50, TRIM65, TRIM71, TRIM72, TRIO, TRMT61A, TROAP, TRPM5, TRPS1, TSC22D1, TSKU, TSPAN11, TSPAN15, TSPAN2, TSPAN5, TSPYL4, TTBK1, TTBK2, TTC33, TTC38, TTC7B, TTF1, TTI1, TTLL11, TUBA1C, TUBB, TUBB1, TVP23A, TXNRD1, UBA2, UBAC1, UBASH3B, UBC, UBE2E2, UCN, UGGT2, ULBP3, ULK3, ULK4, UNC13A, UNKL, UPF1, USB1, USP10, USP42, USP48, USP7, UST, UTP25, UVRAG, VAC14, VANGL1, VARS1, VASH1, VAV1, VAX2, VPS18, VPS37B, VPS45, VTI1A, VWA7, VWC2, VWCE, VWF, VXN, WDR38, WDR70, WDR77, WDR88, WFIKKN2, WNK4, WNT10A, WNT6, WNT7B, XKR6, XKR8, XXYLT1, XYLT1, XYLT2, YJEFN3, YPEL4, ZAP70, ZBED3, ZBTB12, ZBTB18, ZBTB42, ZBTB46, ZBTB47, ZBTB7B, ZBTB8A, ZC3H12A, ZC3H12C, ZC3H3, ZC3H4, ZC3HAV1L, ZCCHC14, ZDHHC1, ZDHHC18, ZDHHC23, ZFAND3, ZFPM1, ZFPM2, ZFYVE21, ZFYVE28, ZHX2, ZMIZ1, ZNF202, ZNF267, ZNF280B, ZNF281, ZNF296, ZNF311, ZNF366, ZNF395, ZNF423, ZNF433, ZNF48, ZNF518B, ZNF532, ZNF536, ZNF575, ZNF598, ZNF608, ZNF609, ZNF658, ZNF710, ZNF740, ZNF76, ZNF783, ZNF787, ZNF792, ZNF800, ZNF827, ZNF831, ZNF853, ZNRF1, ZNRF2, ZSCAN25, ZYG11A

Column: 41467_2025_59333_MOESM4_ESM.xlsx-Supplementary_Data_2-Unnamed_33
Genes (1386): ABCA4, ABCA9, ABHD14A, ABHD15, ABHD16A, ABHD4, ABTB2, ABTB3, ACACB, ACAP1, ACAP3, ACKR5, ACOX2, ACSF3, ADCY3, ADGRA2, ADGRB1, ADGRD1, ADGRG7, ADHFE1, ADIPOQ, ADORA2B, ADPRH, AFG2A, AGAP2, AHDC1, AHNAK, AHNAK2, AHRR, AIM2, AIRE, AJUBA, AK1, AK3, AKNA, ALKAL1, ALOX5, ALX3, AMN, AMOTL1, AMOTL2, AMZ1, ANAPC16, ANGPT4, ANKDD1A, ANKRD11, ANKRD13A, ANKRD23, ANKRD39, ANKRD44, ANKRD52, ANKRD6, ANLN, ANO10, ANP32A, ANP32B, ANTXR2, AOAH, AOPEP, AP1S2, APCDD1, APOC1, APOE, AREG, ARG2, ARHGAP10, ARHGAP12, ARHGAP18, ARHGAP22, ARHGAP32, ARHGAP45, ARHGEF12, ARHGEF17, ARHGEF18, ARHGEF19, ARHGEF28, ARHGEF3, ARID3A, ARID5A, ARL3, ARL4C, ARL5C, ARMC9, ARMH4, ARSG, ARSI, ARSJ, ASAP1, ASB2, ASGR1, ASIC2, ASPSCR1, ATAD2B, ATAD3C, ATG16L2, ATG5, ATOSB, ATOX1, ATP10A, ATP13A4, ATP1A3, ATP4A, ATP6V0E1, ATP8B1, ATP9A, AVP, AVPR1B, B3GLCT, B4GALT1, BAHCC1, BAHD1, BBS2, BCAS1, BCAT1, BCL6, BCL7C, BCL9, BCL9L, BCO1, BDH2, BEST2, BEST4, BGLAP, BHLHE41, BICRA, BIK, BIN3, BLVRA, BMI1, BMP2, BMPR1A, BOC, BOP1, BPIFB1, BTBD17, BTBD19, BTBD8, BTG2, C1QL1, C1QTNF2, C1QTNF7, C1orf21, C1orf216, C20orf141, C3orf18, C8orf58, CABLES1, CABP1, CABP4, CACHD1, CACNA2D4, CACNB3, CACUL1, CALHM3, CALM1, CAMTA1, CAPG, CAPN14, CAPN8, CAPZA2, CAPZB, CARD11, CARMIL2, CARS2, CASTOR1, CAVIN1, CAVIN2, CBFA2T3, CBX7, CCDC102A, CCDC126, CCDC175, CCDC40, CCDC57, CCDC6, CCDC63, CCDC85A, CCDC85B, CCDC88C, CCDC92, CCDC97, CCDC9B, CCIN, CCL2, CCN1, CCNO, CD300E, CD5, CD6, CD7, CD72, CD86, CDC42BPB, CDC42BPG, CDC42EP3, CDC42EP4, CDH1, CDH15, CDH2, CDH23, CDH5, CDIP1, CDKAL1, CDS1, CEBPB, CEL, CELF1, CEP128, CERS4, CFAP20, CFAP45, CFAP73, CFAP77, CFAP92, CFDP1, CHADL, CHCT1, CHD4, CHD6, CHMP7, CHN2, CHRD, CHRM1, CHRNA5, CHST11, CHSY3, CIBAR1, CILP, CIMIP6, CLDN15, CLEC3B, CLMP, CMIP, CMTM8, CMYA5, CNBD2, CNGB1, CNKSR3, CNN3, CNOT12, CNPY1, CNR2, COL1A1, COL26A1, COL4A2, COL5A1, CORO1C, CORO6, COX14, CPA3, CPE, CPEB1, CPEB3, CPEB4, CPLANE1, CPQ, CRAMP1, CREB3L1, CREG1, CRHBP, CRIM1, CRISPLD1, CRLF3, CRYBA4, CRYBB1, CRYGC, CRYL1, CSAD, CSF2, CSRNP1, CST4, CTHRC1, CTNNA1, CTSK, CUEDC1, CUL1, CUX2, CXCL3, CXXC5, CYB561, CYGB, CYP26B1, CYRIA, CYSTM1, DAB2, DAGLA, DAP, DBNDD1, DBP, DCDC2B, DCHS1, DCLK3, DCUN1D1, DDIT4, DDR1, DENND2B, DENND5A, DENND5B, DES, DEXI, DGKD, DGKZ, DHRS11, DHX8, DIAPH2, DIP2B, DKK4, DLC1, DLEU7, DLK1, DNAAF5, DNAH10, DNAI2, DNAJB6, DNAJC4, DNAJC5, DNAJC5G, DNASE1L3, DNHD1, DOCK3, DOK2, DPEP2, DSCAML1, DSG2, DTX4, DUSP16, DUSP2, DUSP5, DUSP7, DVL3, DYNC1LI1, DZIP3, EBF1, EBF2, ECE1, EEFSEC, EEIG1, EEIG2, EEPD1, EFCAB11, EFCAB8, EFHC1, EFHC2, EFR3A, EGF, EGLN1, EHD4, EIF3D, ELK3, ELL3, ELMO1, ELOVL2, EMID1, EML5, EMP1, ENC1, ENOX1, EPHA2, EPOR, EPPK1, ERF, ERGIC1, ERI3, ERO1B, ESAM, ESRP2, ETS1, ETS2, ETV6, EVA1B, EVPL, EXOSC7, EXT1, EZH1, F11R, F12, FADS2, FAM110B, FAM114A1, FAM117A, FAM135B, FAM168A, FAM169A, FAM171A2, FAM171B, FAM187B, FAM227B, FAM53B, FAM91A1, FAR2, FARP2, FARS2, FAT3, FAXDC2, FBN1, FBRSL1, FBXL18, FBXO17, FBXO36, FCER1A, FER1L5, FER1L6, FGD5, FGF11, FGF12, FGF18, FGF2, FGF20, FGFBP2, FGR, FHAD1, FHL2, FHOD3, FITM1, FITM2, FKBP5, FLI1, FLOT1, FLRT2, FLVCR2, FMNL1, FMNL2, FNBP1, FNDC3A, FNDC5, FNIP2, FOSL1, FOXD4, FOXJ1, FOXJ3, FOXK1, FOXO1, FOXP1, FREM1, FRRS1, FRY, FSIP1, FSTL1, FSTL4, FTH1, FTO, FXYD2, FZD5, GADD45B, GAK, GAL3ST4, GALNT13, GALNT2, GALNT3, GALNT6, GAS7, GATAD2B, GBP6, GCLM, GDF11, GDF15, GDPD5, GFOD1, GFRA3, GJD3, GLB1L2, GLI3, GLIS1, GLIS3, GLS, GMDS, GMPR, GNA11, GNA12, GNAI1, GNB5, GNG12, GNG2, GNG7, GNPTAB, GP9, GPD1L, GPIHBP1, GPR68, GPRC5A, GPRC5C, GPSM1, GRAMD4, GRB14, GRHL2, GRID2IP, GRIK5, GRIN2D, GRK2, GRK5, GRM4, GSTA3, GSTA4, GTF2H4, GTPBP1, GUCY2D, H1-0, H1-3, HACL2, HAND1, HCN3, HCRT, HDAC2, HECW2, HEG1, HEXIM1, HIVEP2, HLA-DMB, HLA-DPA1, HLA-E, HLCS, HLF, HMG20B, HNRNPUL1, HOMER3, HOXA10, HOXA4, HOXA6, HOXA7, HOXA9, HOXB2, HOXB3, HPS6, HRCT1, HSPG2, HTRA3, HTT, ICAM3, ICAM5, IFITM1, IFNAR1, IFT172, IGF1R, IGFBP4, IGFBP7, IKZF1, IL1B, IL27RA, IL2RB, IL3, IL40, IL7, ILDR2, INHBB, INPP5A, INTS7, IPO11, IPO13, IQGAP2, IQSEC1, IRS1, IRS2, ISCA1, ITGA11, ITGA5, ITGAX, ITM2B, ITPKA, ITPKB, ITPKC, ITPR2, JAK1, JAK3, JAML, JARID2, JAZF1, JCAD, JMJD1C, KALRN, KANK2, KAT6B, KATNB1, KAZALD1, KBTBD11, KCMF1, KCNH3, KCNJ4, KCNJ5, KCNK4, KCNN4, KCNQ1, KCNS1, KCTD12, KCTD2, KDM1B, KDM4B, KDM6A, KIAA0586, KIAA1614, KIF12, KIF21B, KIF26B, KIF3C, KIF5A, KIFC1, KLF1, KLF16, KLF7, KLF9, KLHDC8B, KLHL18, KLHL21, KLHL25, KLHL26, KLHL3, KLHL30, KLHL6, KLRG1, KMT5A, KNDC1, KRT1, KRT2, KSR1, L3MBTL4, LAG3, LAMB2, LAPTM4B, LARGE2, LCK, LCN6, LCP1, LCP2, LDLRAD3, LDLRAP1, LEFTY1, LENG8, LFNG, LGI1, LHFPL3, LIAT1, LIMD1, LIME1, LIMS1, LIPF, LMAN2, LMBRD1, LMO4, LMTK1, LOC728743, LOXL1, LOXL2, LOXL3, LPAR3, LPGAT1, LPIN1, LPP, LRIG1, LRMDA, LRP4, LRP5, LRP6, LRRC8B, LRRC8C, LRRK2, LRRN1, LRRN4, LTBP2, LY86, LYPD6, LYPD6B, LYSMD4, LZTS2, MACF1, MACROD1, MAD2L2, MALL, MAML2, MAML3, MAN1C1, MAN2A2, MAP1A, MAP1LC3B2, MAP1S, MAP2K6, MAP3K14, MAP3K5, MAP3K6, MAP4K2, MAP4K3, MAPK13, MAPK8IP1, MAPKAPK3, MAPRE2, MAST3, MBLAC1, MBOAT2, MBOAT4, MCMBP, MCPH1, MCTP1, MDFI, MEAF6, MECOM, MED12L, MED13L, MEF2C, MEF2D, MEGF10, MEIS1, METAP1D, METRNL, METTL24, METTL8, MFAP4, MGAT5, MICB, MIDEAS, MIEF1, MKLN1, MLLT3, MLNR, MMP11, MMP15, MMP17, MMP19, MMP28, MMRN2, MMS19, MOB3A, MPG, MPHOSPH9, MPL, MRPL16, MSI2, MSMP, MSS51, MT2A, MTA1, MTA3, MTCL2, MTSS1, MTSS2, MVB12B, MYADM, MYCN, MYCT1, MYH10, MYH15, MYLK3, MYLK4, MYO16, MYO1C, MYO1F, MYO5C, MYPOP, NAB1, NAB2, NACAD, NAPA, NAPB, NAV1, NAV2, NBEAL2, NCK1, NDFIP1, NDUFA11, NDUFC2, NEK5, NEK7, NELFB, NEURL1, NEURL1B, NEURL3, NFATC2, NFIA, NFIB, NFIL3, NFIX, NFKBIA, NFKBID, NGFR, NHERF1, NHSL3, NID1, NINJ2, NIPAL4, NIPSNAP1, NKD1, NKX2-3, NLK, NLRC5, NLRP6, NMT2, NMUR1, NOD1, NOS3, NOTCH1, NOTCH4, NOX3, NPBWR2, NR2F6, NRARP, NRL, NRM, NRSN2, NSD3, NT5C, NT5DC3, NTN3, NTNG2, NTS, NUAK1, NUDT14, NUMA1, NYNRIN, OAF, OGFR, OLFML2A, OLFML2B, OLFML3, OMA1, OR13A1, OR6S1, ORAI1, OSBPL10, OSBPL6, OTOP3, OTULIN, OXNAD1, OXT, P2RX3, P2RX7, P4HA3, PACS1, PACSIN1, PADI3, PAIP2B, PALS1, PAQR7, PARP12, PARP16, PBX1, PCDH12, PCED1B, PCSK5, PDCD1, PDE3A, PDE4DIP, PDGFRA, PDGFRB, PDGFRL, PDLIM1, PDS5B, PDXK, PDXP, PDZD2, PDZK1IP1, PEA15, PEAK1, PEAR1, PEBP4, PELI2, PELP1, PEX14, PFKFB4, PGAP4, PGF, PGLYRP2, PHACTR1, PHAF1, PHC1, PHETA1, PHF13, PHLDA2, PHLDB3, PHLPP1, PIAS1, PIAS3, PIEZO1, PIGS, PIK3C2B, PIK3CA, PIK3CD, PIK3R5, PIK3R6, PIP4K2A, PIP5K1B, PIP5K1C, PITPNM2, PLA2G3, PLA2G4D, PLAAT4, PLBD1, PLEKHA6, PLEKHF1, PLEKHH1, PLK3, PLVAP, PLXNA1, PLXNA2, PLXND1, PMM1, PNMA8B, PNMT, PNPLA2, POLQ, POLR2C, POMT2, POU2F1, POU2F2, POU3F1, POU3F3, PPARGC1B, PPFIBP2, PPM1F, PPM1H, PPP1R10, PPP1R14A, PPP1R14B, PPP1R16B, PPP1R9B, PPP2R2A, PPP2R5A, PPP3R1, PRAF2, PRCD, PRDM11, PRKCE, PRKCH, PRKCQ, PRPF39, PRPH, PRR35, PRRT3, PRSS23, PRTFDC1, PSD, PTDSS2, PTGDR, PTGDR2, PTGDS, PTGFRN, PTGIR, PTH1R, PTK6, PTPRA, PTPRCAP, PURA, PXDC1, PXK, PYROXD2, QRICH2, QTGAL, QTMAN, RAB11FIP4, RAB15, RAB17, RAB27B, RAB37, RAB3C, RAB40C, RAB6B, RAB8B, RABEP2, RAD51B, RAD52, RADIL, RAI1, RALB, RALGDS, RALGPS2, RAPGEF2, RARG, RASA3, RASAL2, RASSF2, RASSF9, RBP5, RCAN2, RCBTB1, RCC2, RDX, RENBP, REXO1, RFLNA, RFTN1, RFX1, RFX8, RGS10, RGS14, RGS17, RHOBTB3, RHOH, RIIAD1, RILP, RILPL2, RIN2, RIN3, RINL, RIPOR1, RMND5B, RNF11, RNF112, RNF144A, RNF144B, RNF145, RNF169, RNF2, RNF208, RNF220, ROBO4, RORC, RP1L1, RPH3AL, RPS6KA2, RPS6KL1, RSAD2, RSBN1L, RSPH1, RSPH9, RTN4RL1, RTN4RL2, RUBCNL, RUFY4, RUNX1, RUSF1, RXFP4, RXRA, RXRB, RYBP, S100A10, S100A3, S100A6, S1PR1, SACK1F, SAFB, SALL2, SALL4, SAMD11, SAMD14, SAP30BP, SBK1, SCAMP2, SCARB2, SCFD2, SCN2B, SCNN1A, SCOC, SCRT2, SCUBE1, SCUBE3, SDCBP2, SDK2, SEC31B, SEL1L3, SEMA4B, SEMA4C, SEMA5B, SEMA6C, SERP2, SERPINB9, SERPINE3, SESN1, SESN2, SFN, SFT2D2, SFXN5, SGF29, SGMS2, SH2B3, SH2D3C, SH2D6, SH2D7, SH3BP4, SH3BP5, SH3GLB2, SH3PXD2B, SH3RF2, SH3RF3, SH3TC1, SH3TC2, SHANK3, SHB, SHD, SHF, SHFL, SIGLEC15, SIK3, SIPA1L1, SKI, SKIDA1, SLC12A8, SLC12A9, SLC13A4, SLC16A14, SLC16A7, SLC19A1, SLC19A3, SLC1A2, SLC22A11, SLC22A5, SLC25A23, SLC25A28, SLC25A30, SLC25A35, SLC35D1, SLC35F3, SLC38A12, SLC38A2, SLC38A6, SLC38A9, SLC40A1, SLC41A1, SLC41A2, SLC43A2, SLC44A4, SLC49A3, SLC4A1, SLC51A, SLC6A11, SLC6A2, SLC6A9, SLC7A5, SLC7A7, SLC9A1, SLC9A7, SLC9C1, SLCO4A1, SLIT1, SLIT3, SMAD7, SMCO2, SMCO4, SMIM3, SMO, SMPD3, SMURF2, SMYD2, SNAP47, SNCG, SND1, SNED1, SNX8, SNX9, SOCS1, SOCS2, SOCS3, SOCS6, SORL1, SORT1, SOX13, SOX18, SOX5, SOX7, SP6, SP7, SPATA24, SPATS2, SPEF2, SPMIP4, SPNS2, SPPL3, SPRED2, SPTB, SPTBN5, SPTLC2, SPTLC3, SPTSSB, SRPK2, SRRM3, SSBP2, SSH2, ST3GAL5, STAB1, STAMBPL1, STARD10, STAT5B, STC2, STK24, STK3, STK40, STOML1, STPG1, STT3B, STX1B, STXBP4, STXBP6, SUGCT, SUSD1, SUSD6, SVIL, SYDE2, SYNGAP1, SYNJ2, TACC1, TAL1, TAMALIN, TARS3, TBC1D1, TBC1D16, TBC1D24, TBCD, TBK1, TBKBP1, TBL1XR1, TBX6, TCAP, TCEA2, TCEA3, TCF15, TCFL5, TCIRG1, TCN2, TDRP, TEAD2, TECPR2, TECR, TEK, TESK2, TFR2, TG, THY1, TIE1, TINAGL1, TIPARP, TLCD5, TLDC2, TLE2, TMEM120B, TMEM131, TMEM154, TMEM163, TMEM17, TMEM190, TMEM273, TMEM39B, TMEM45B, TMEM63A, TMEM63B, TMOD3, TMT1A, TMTC1, TNFAIP8, TNFRSF10A, TNFRSF12A, TNFRSF8, TNFSF10, TNFSF4, TNN, TNR, TNRC18, TNS1, TNS3, TOLLIP, TOM1L1, TOMM20L, TOP1, TPM4, TPST1, TRADD, TRAF1, TRAF4, TRAK1, TRAK2, TRAP1, TRERF1, TRIL, TRIM11, TRIM15, TRIM2, TRIM22, TRIM26, TRIM29, TRIM31, TRIM50, TRIM71, TRIM72, TRIO, TRMT61A, TROAP, TRPM1, TRPM2, TRPS1, TSBP1, TSPAN15, TSPAN2, TSPAN5, TSPYL4, TTBK1, TTC33, TTC38, TTC7A, TTC7B, TTI1, TTLL11, TTLL5, TTLL7, TTYH3, TUBB1, TVP23A, TXLNA, TXN2, TXNRD1, UBAC1, UBASH3B, UCN, UGCG, UGGT2, ULBP3, ULK3, ULK4, UQCC4, USP10, USP42, USP47, USP7, UST, UTP25, UVRAG, VAC14, VAMP2, VANGL1, VARS1, VAV1, VOPP1, VPS37B, VPS45, VPS52, VTI1A, VWA7, VWC2, VWF, VXN, WDR70, WDR77, WDR88, WFIKKN2, WNT10A, WNT10B, WNT7B, XKR6, XKR8, XPO1, XXYLT1, XYLT1, YJEFN3, YPEL4, ZAP70, ZBTB18, ZBTB2, ZBTB42, ZBTB7B, ZBTB8A, ZC3H12D, ZC3H3, ZC3H4, ZC3HAV1L, ZCCHC14, ZDHHC18, ZFAND2B, ZFAND3, ZFHX3, ZFPM1, ZFPM2, ZFYVE21, ZHX2, ZMIZ1, ZNF202, ZNF267, ZNF280B, ZNF281, ZNF296, ZNF311, ZNF366, ZNF395, ZNF423, ZNF433, ZNF48, ZNF518B, ZNF575, ZNF598, ZNF608, ZNF609, ZNF618, ZNF710, ZNF740, ZNF800, ZNF827, ZNF831, ZNF844, ZNRF1, ZNRF2, ZNRF3, ZSCAN16, ZSWIM1, ZSWIM6

Column: 41467_2025_59333_MOESM5_ESM.xlsx-Supplementary_Data_3-Unnamed_37
Genes (107): ANTXR2, AOPEP, ARHGAP15, ARHGEF10, ARPP19, ASTL, BAHCC1, BFSP1, C5AR2, CAMKMT, CARS2, CBFA2T3, CCDC149, CCDC92, CCR1, CD48, CEBPE, CERS6, CLNK, CLRN2, COL23A1, COL9A2, CRMP1, CRYL1, DCAF4L1, DIP2C, DNASE1L3, DOCK10, DOCK5, ENTHD1, FOXK2, FRY, GOLIM4, GPR157, GPR65, GRK5, HAL, HDAC4, HMHB1, HOXB4, INPP5A, ITGAE, KIAA0513, KIF13B, KIF7, LMTK1, LRRK1, MCCC1, MRM3, MTA1, MTF1, MTSS2, MYCBP2, MYCN, MYEOV, NADSYN1, NINJ2, PATL2, PCNX2, PCSK5, PFKFB3, PGLYRP4, PIK3R1, PIM3, PLPPR3, PPP2R2A, PRDM2, PTPN14, R3HDM4, RAB40C, RAB7A, RABEP2, RASA3, RCAN2, RCOR1, RIN2, RNASE2, RPS6KA2, RXRA, RYBP, SAMD7, SEMA6B, SH3BP4, SLAMF6, SLC45A1, SLC51A, SPINDOC, STK39, SYNE3, SYNJ2, TACC3, TBC1D16, TBL1XR1, TCEA3, TMEM243, TP53INP2, TRAF1, TRIM15, TRIM26, TTBK1, UBE2N, UBR5, UNKL, VWA3B, WFIKKN1, WNT4, ZNRF1
